Paper: PMC9391397 (part 10 of 10)
Gene lists read by software from the paper's tables and supplementary files (Rummagene). Names were converted to human gene symbols, whatever the organism studied; row order is not kept.

Column: 41536_2022_237_MOESM9_ESM.xlsx-Nephron_cells-gene
Caption: at d7+13 and 93 untransplanted and 46,5 bisected transplanted organoids (93 chicken embryos) at d7+**2**  Supplementary data 2
Genes (1056): ECH1, RIC3, NDUFB5, DNAJB9, CLDN5, COX7C, GMDS, KCNJ15, THSD7A, HMGCS1, RHOB, TMEM134, PABPN1, ADI1, HLA-A, ZDHHC6, HNRNPH2, ATP5MC3, PDE4DIP, TSTD1, CAVIN2, DCDC2, NRN1, DEAF1, COL18A1, POU3F3, SPINT1, BAIAP2, PTPN13, NEBL, NHERF2, SH3RF1, EPHX1, PTPRF, MAL, SPTAN1, TMEM132A, PLOD2, DUSP9, TMEM50A, CDH3, PPP1R16A, TUBB4B, LMAN2, NDUFS7, CTTNBP2, NUDT16L1, PTPRQ, UBL5, EZR, MXRA7, TCEAL2, RASSF7, ANXA11, ENOSF1, SLC3A1, FREM2, ARHGEF3, IFITM3, PCBP1, ECI1, HPN, EBAG9, NPHS1, CLEC18B, INSIG1, HSPE1, CYB5A, MT-CYB, HAGH, LRRTM1, TSPAN33, HACD2, ARF6, SINHCAF, TET3, PRUNE2, FAM3A, INF2, MYH9, NRIP1, COMT, SYNE2, TCF7L2, ASAH1, SEMA3B, MSI2, SYTL1, TFG, TMEM259, TAPBP, ZDHHC24, SCAF11, ERP29, ARHGEF12, HSPA1A, HES4, UBXN4, WFIKKN1, MAF1, NDRG1, S100A4, IL18, C5orf15, NRGN, TLE4, SEC11C, TMEM192, SLC25A4, COX6A1, ETHE1, HS3ST3B1, DDRGK1, TUBB2A, NDUFA13, COX17, ARID3A, PLTP, FIS1, DPP4, PIGS, KLHDC9, TMEM37, HERPUD1, CBX6, ATP1A1, DSC2, RBM38, ITM2C, LMX1B, TMED1, SESN2, FMC1, CCNDBP1, NDUFB10, MXRA8, AGTRAP, CHI3L1, EFHC1, TNFRSF12A, FOXC1, GSDMD, UCP2, HSPH1, STARD10, SLC37A4, EMID1, SLC6A6, SELENOT, PSAP, ORC4, S100A16, ASS1, SEMA3G, PSMD8, CETN2, RTN3, KAZN, CBR4, CST3, IER3IP1, PARD6B, MGST1, MTDH, CD9, CPD, DACH1, IL6R, GAA, ELF3, ITM2B, GPRC5C, PTPRO, KREMEN2, PTGR1, SYPL1, MT-ATP6, NRIP2, GPC6, ST3GAL1, DSTN, SNX4, PRDX6, MMP23B, STK24, HOOK1, MSMO1, ATP6V0E2, FBXO21, JTB, HLA-DMB, TSEN34, KCNJ16, CRYZ, SEL1L, FIGN, NCOR2, SLC16A10, CKB, TJP1, LITAF, FGF1, FOXP1, CNTFR, CTNNAL1, ATP5IF1, KCNH2, LY6E, OLFML2A, MAGI2, PON2, AGPAT2, SPARC, OLFM3, PLPP3, SELENOF, SBSPON, MYLIP, DEDD2, ITGA3, HOXD1, REEP5, GLS, LGALS3BP, PHYHIP, PTDSS2, C1QL1, MTX2, BNIP3L, ATP6AP1, FRMD4B, RASSF4, SERINC1, PARD6G, BTG2, UQCR11, ACAA1, HTRA1, NOTCH2, LEPROT, GTF3C1, OCIAD1, DAZAP2, CTDSPL, ERBB4, KBTBD11, MINDY2, IQGAP2, IL17RD, CTSB, UNC119, ANAPC16, MME, RPN2, HMGCL, PLD3, ENDOG, CPEB4, ZFP36L2, TMEM80, ATP6V0B, CAV2, ADAMTS9, PHACTR4, APLP2, NTNG1, PDPN, MTHFD2L, SCAMP2, DCAF8, FNDC3B, BACE1, NUCB1, RNPEPL1, GKAP1, TSPAN2, IGFBP2, CBLB, TFAM, MSLN, CYSTM1, STRBP, PDLIM2, GATM, DDIT3, MYO1C, GALNT2, LMNA, NDUFA5, TMED9, RAD23B, SLC35F5, PDIA6, AQP3, SBDS, GPX3, ARL1, LAMP2, EMC10, IFI16, AOPEP, ZBTB7C, CORO2B, F3, COMMD7, MIEN1, CDC50A, RAB5C, ESCO1, ALKBH7, ORAI3, PTGDS, NDUFA1, BCAM, XBP1, SORL1, TIMM17B, PCSK1N, MAP1LC3B, TSPAN8, ACO2, C1GALT1, PNKD, MLF2, ATP6V1D, PTTG1IP, UQCRFS1, TMEM106B, SLC6A13, LAMB2, TMEM141, EIF6, CD151, GADD45A, FAT1, P3H2, SPOCK2, COX14, TSPAN3, MAPK3, RCN2, TMED5, DACH2, PLCE1, TNNT1, ARMCX3, GCHFR, MT-CO2, ARRDC1, GULP1, AIG1, TMX1, HEXA, CFAP410, SYNPO, CTXN1, CLPTM1, ANKRD65, UNC50, CCDC198, TMEM150A, SULT1C2, NPNT, WDR86, ALCAM, MAPK10, RDH11, ITIH5, AKT2, SDC2, NPTN, CDS1, VEGFA, TSPAN6, RETREG1, ACTR1B, FOLR1, SRSF8, STT3B, FAH, TRAM1, DUSP1, PDLIM5, TMEM178A, ATP6V1F, GIPC1, SUCO, TMBIM4, ID4, PGK1, HSP90B1, BCAS3, FNBP1, ZNF770, RAD23A, AIFM1, CA10, TYRO3, SIL1, CLTA, FBXO9, ITFG1, GABARAPL2, ANXA1, LGALS2, HSP90AA1, SMIM24, BORCS7, CXADR, CUBN, UBL3, PRKCI, SELENOP, ARL4C, DYNLT1, OCIAD2, RAB14, NDFIP1, KDELR1, CANX, SORT1, CEBPD, PCBD1, STON2, CHCHD7, RPH3AL, PARD3B, AHCYL1, SMTNL2, STMP1, CD164, ZFTRAF1, SLC2A1, CELF2, ATRAID, PALS1, PIGP, NDRG2, LYPD1, LGR4, FREM1, CRYAB, DEMA1, GPAA1, TOMM20, LRRC8A, SMCO4, ATP6AP2, PERP, PNPLA2, RNF13, S100A14, CDIPT, SQSTM1, NKAIN4, LENG8, ANXA7, CD47, PLA2R1, ERBB3, NECTIN1, ABHD11, CMTM6, TPD52, RFLNB, LAPTM4B, SERINC3, MGAT4B, ADO, SAP18, STX7, KIF12, FXYD2, ITGA6, NPC2, AKR1C3, CMYA5, ASRGL1, SPON2, CFAP298, RASSF8, EFNB2, NUCB2, NAA20, CLIC5, CA11, TEX264, PAX8, DAB2, KIRREL1, B9D1, CUTA, TMEM176A, GHITM, FGFRL1, TSLIG3A, TNNI1, KLHDC2, CLU, ZBTB10, ADGRV1, TMEM161A, MYL12B, TST, PCMTD2, PODXL, FOXD1, ERLEC1, CLDN7, CDK6, SKP1, SLBP, SERPINB9, NES, MAGEH1, TCF21, SLC3A2, DNPH1, BST2, RNF181, GLUL, PDE6B, SLC39A4, CLDN6, IGF1R, JUP, HSDL2, MYL9, TMED4, LRP10, HINT1, CDC14A, PLEKHG3, SURF1, BBX, TFF3, SARAF, MRPL40, METRNL, MAGT1, CLEC18A, C1QTNF12, ATP5F1D, YPEL3, SERPINF2, TM7SF2, DLG2, GPHN, CD2AP, NFE2L3, CPNE3, WWC2, MRGPRF, MSRB1, PAWR, CAMK2A, NIT2, SFXN2, ARHGAP24, ARL3, ZNRF3, ZNF24, BMP7, IL1R1, H2AC25, SLC39A10, KIF9, RBPMS, UQCR10, AMN, SLC75A1, PRKAA2, WBP2, TPPP3, SYAP1, CNDP2, BNIP3, LEFTY1, TULP4, ECHS1, SORBS2, GSTP1, AAMP, TMEM106C, RASSF10, FRAS1, TMEM38B, TRAPPC6A, GSN, ZDHHC4, MAFB, CITED2, P4HTM, MCRIP2, EMC7, DAG1, MAL2, GRN, HSPA1B, TRAM2, MYO6, PRMT6, NTRK2, CD46, GLB1, GCSH, CMTM4, VASN, CCPG1, ODC1, TMEM42, DNAJB4, PCMTD1, DNALI1, KIF21A, ZFAND2A, NDUFC1, PPCS, NFKBIA, CFH, LAMA5, APRT, DDN, TTC14, PTPRD, NOS1AP, DHRS2, MBD2, MGAT5, HEPN1, CAPZA2, SPCS2, C1orf21, FOXD2, SELENOK, AGRN, NAPA, SPPL2A, ATP5F1B, LAMC1, KIRREL2, TMEM150C, SON, CLDN1, SPINT2, PGAM2, WASF2, TSPAN12, AIF1L, HSPA12A, ARHGAP29, NAT14, KGD4, DNAJC22, FOXC2, ZNF703, FGFR4, RIPOR1, AQP7, LMBRD1, ACAA2, PURA, TBXAS1, HEPACAM, GOLIM4, ANXA2, P4HA2, UBXN6, UBB, ENPP4, YBX3, KLRB1, HSPA6, BEX4, CSTB, ARMH4, VAMP5, EFNB1, EPS8L2, ENPEP, HSPA8, CLTB, CD24, TMED10, RPL36AL, CDH6, SNRPN, BPNT2, ACTN4, LRP2, BHMT, PAX2, MT-CO1, ANXA4, TGFBR3, CDKN1B, PAQR7, VDAC2, RFC1, RIDA, PPP1R1A, WASL, NEU1, SLC16A1, CXXC5, CELSR2, SRGAP1, TMEM14B, IGFBP7, NECTIN2, SMDT1, OGFRL1, RBM47, RAB11FIP1, AXL, PPP1R15A, FBXO17, RNF139, PSMD6, ADAMTS1, RSRP1, CISD1, PFKL, DPPA4, ATOX1, C1GALT1C1, PLEKHA1, TMEM115, IFNAR1, FAM162A, FDXR, UBE2M, LIMK2, NR2F6, GOLGA4, TSG101, LSR, BCAP31, VPS37D, SLC67A1, MDH1, FLRT3, ATP6V1G1, ALDH9A1, PKM, HOXA7, LAMTOR5, MPC2, CCN2, PRR13, GABRA2, PDIA3, B3GAT3, XKR4, FRMD3, CST5, TMEM139, HNF1B, SMIM1, SNCA, NPR1, TSPAN5, CPXM1, GMPR2, YWHAZ, RAB2A, MCC, MAT2A, SEC62, SLC48A1, APOA1, CAST, RHEB, ECHDC2, FRMD1, TMEM59, TMEM179B, AMIGO2, YIPF6, ERI3, PTBP3, NME3, CYBA, G0S2, JMJD8, IGFBP4, WNT2B, DDR1, PLXNB2, GPR162, TMEM245, TMEM208, H2AC6, UGCG, MVB12A, C1QL4, STEAP2, CLSTN1, PATJ, TMCC3, BKGD, TSC22D3, ZFYVE21, NDUFV3, LHX1, AMOTL2, NPAS3, PPP1R14C, PLAC1, RBMS1, COPZ1, FXR1, EPB41L5, EIF1AY, SMIM19, HMGN3, SLC25A36, APMAP, UGT3A1, KLK6, GPD1, BLVRB, SH3BGRL2, ATP6V0D1, C11orf58, PPP1CA, JUN, TESC, SPP1, HEXIM1, TMBIM6, PSME1, TM9SF2, FAAH, IMPDH1, NECAB1, ZDHHC2, EPS8L1, MSRB2, ETFB, TGFBR2, CHMP2A, HM13, TNNT2, PPP1R9A, CTSL, KANK1, FRS2, IFITM1, NAGLU, SPATS2L, GINM1, F2R, MICU2, STAT1, RNASET2, BAG1, NPHS2, TCEAL3, HOXB7, TRIB2, CRB2, MT-CO3, DNAJA1, REPIN1, DERL1, TCTN1, ZNF148, WASHC1, TMCO1, CHD7, TSC22D1, CGNL1, SEC14L1, MYEF2, DCXR, CCBE1, AFDN, CADM1, BEX2, CNBP, GAREM1, C15orf61, ST3GAL6, RAB3IP, COX20, TECR, TMEM176B, CIMAP3, PRSS8, TRIM8, IRF1, NUDT14, EPCAM, SOST, PCMT1, APOE, NFE2L1, S100A6, CRYL1, COMMD8, BRD2, ATP2C1, TAX1BP1, IMPA2, SKAP2, WT1, KRT19, FKBP2, MYOZ1, VWA1, PPP2R2B, FUCA2, ASMTL, SRSF5, CAMK2N1, PCYOX1, ATP1B1, DDX17, ELOVL1, OAZ1, CRELD1, SYNGR2, CYS1, DUSP23, MYO5C, CARD10, SDC4, VAPA, FRY, TMEM219, PDXK, ADD3, S100A13, ITGB8, DNAJB2, FBLN2, PRDX3, GAS6, SEPHS2, SH3GLB2, SERINC5, MAP9, LRPAP1, PTH1R, EIF3M, CD63, EMX2, STXBP2, TXNIP, PRXL2A, RHBDD2, DYNLRB1, DYNC2LI1, UFL1, QPRT, SLC9D1, EAPP, ZDHHC12, TSPAN4, NPW, RBFOX1, CERS2, B4GAT1, SCRN2, PUF60, PAPPA, MT-ND4, CD59, RNH1, HLA-C, BSG, NHERF1, CTSZ, FYN, VAMP8, ANKRD12, DOC2B, JAG1, TPP1, LLGL2, VAMP2, RAB11FIP2, ARL6IP5, DSG2, EIF4A2, MRPL57, S100A10, DEPTOR, GSTA4, RAB6B, UGT2B7, COA8, TMEM266, GPC3, ABHD14B, COASY, DNAJB1, CFAP126, FAM81A, DAPL1, PRR5, ACSL3, RSPH3, UGT8, CLDN3, HIPK2, NDUFAF3, PDZK1, SLC38A10, ATP6V0E1, TMEM205, IL13RA1, COA3, SULT1A1, PLEKHA5, CRIM1, ST6GALNAC3, S100A1, ARHGAP28, TRIM54, MT-ND3, GPR108, NCSTN, PDGFD, DYNLT3, GOLGB1, AKAP9, GAS1, CIB1, NDUFB2, COX5B, CLDN4, CTSD, DNAJB12, SQOR, ROBO2, ZBTB20, SH3BP5, AIF1, DNAJC3, PCP4, MTRES1, HSBP1L1, GUCY1B1, ARF1, LAMP1, RAB7A, BCAT2, CPVL, KTN1, YPEL5, OSTM1, H1-2, AP1M2, PTOV1

Column: 41536_2022_237_MOESM9_ESM.xlsx-Endothelial_cells-gene
Caption: at d7+13 and 93 untransplanted and 46,5 bisected transplanted organoids (93 chicken embryos) at d7+**2**  Supplementary data 2
Genes (1703): RAB1A, ETS2, TNFSF10, ERO1A, TXNDC9, MAPK11, MAP3K3, SPG7, SMAGP, PDP1, GSN, HDGFL3, CTNNA1, IGFBP3, MTPN, TAX1BP3, THBD, PRKAR1A, MMP14, GNAI3, YKT6, HLA-E, PRSS23, ACTR3, WASHC4, MAP1B, CDC27, EMCN, NT5E, BCL10, HIPK1, TMEM165, PLEKHA1, TWF2, APLNR, MEX3D, LIMCH1, DOCK9, RNF144A, ADAM15, RSU1, SSUH2, NRAS, TNFRSF10B, LAPTM5, DNAJC1, ARHGEF7, AGAP3, DYNC1H1, COPA, NT5DC2, DDX52, BTG1, ALYREF, USP31, KIFC3, SOS1, ELAVL2, GYPC, IFNGR1, COL4A2, SUSD6, VPS13C, KDM3A, CARD8, STARD9, LEPROTL1, JCAD, NEDD4, ADAMTS7, PIEZO1, TMEM255B, TM4SF18, CRK, CHMP1A, C1orf54, GOLT1B, KDM7A, SSH2, DAAM1, DYNC1I2, MANSC1, CHST15, TNFRSF1B, PSMA7, PICALM, PEA15, KANK2, HIF1A, NES, ARL15, DIS3, DDAH2, LPAR6, CYBA, FAM43A, ZSWIM6, TGFB1I1, RAB14, TMOD3, EPHX4, FYN, PRMT2IP, ZNF281, CCDC47, SLC2A3, ELK3, PKN1, NID2, LRRC8C, PIM3, JMJD1C, MEF2D, KCTD20, LRRC57, SNX14, MT-ND1, CSNK1A1, ATP11C, PRKCH, CDK17, ITM2A, PFDN1, FCGRT, IFI16, CDC42, LYN, KLC1, GAP43, VMP1, H2AZ1, KLHL5, NAMPT, PRPF40A, SPCS3, HLX, DIPK1B, PAFAH1B1, CBL, COPS9, ESAM, GPSM3, ASCC3, IFFO2, RALGDS, EBF1, SMG1, ACKR3, HNRNPF, THY1, PHLDA1, RDX, IL16, PGAP4, CD24, NID1, AP2S1, PRKD3, LIMD2, NEK3, EXOSC6, GGA1, ARHGEF12, SMURF2, BTBD10, DPP8, PTPRE, HNRNPH1, DAP, RGS5, S100A10, SLTM, INSR, PLEKHB2, PGM2L1, RBM15B, SULT1C4, FEZ2, NETO1, HIPK3, KMT2A, EIF4A1, IKBIP, LRRC8A, UNC5B, TMEM50A, GALNT1, UBE2D2, MLF1, MINDY2, CNIH4, CD276, HIP1R, CTNNB1, DDX3X, TMEM33, ANXA6, KLF7, HNRNPU, KDM5B, AFDN, LDB2, CD40, MDN1, PHLDB2, TRIM16, SHISA5, CSRP1, HSPG2, ACAP2, OSBPL8, IL4R, TAOK2, LTBP1, NEIL1, BICD2, NPDC1, RBMS3, ADGRA2, CD99, RRP7A, ARF1, AMD1, EWSR1, FILIP1, GNAS, PRKAA1, NCKAP1, ZDHHC14, DTNBP1, DHX32, RAB11A, SHANK3, TCF15, TUBA1B, RAB3D, LCOR, ICA1, GFM1, GPR161, CCM2L, SMARCA4, EPN2, ZNF800, EGLN1, UTRN, CDR2, DOCK6, BRI3, EXOC5, LRRC59, CDK13, TRIM27, MAP4K4, SZRD1, MACO1, SOX18, HEY1, LDHA, MYL12A, TCIRG1, DYRK1A, CD34, VASP, ARHGEF15, MED10, REPIN1, IDH2, SMS, CABLES1, BRD4, ZNF267, TMCC1, ZNF710, GSTO1, UBTD1, ANKRD11, GOLGA3, ZSWIM8, TNFRSF10D, UBR4, CNRIP1, NOM1, LATS2, RPS6KA3, LY6H, KBTBD11, ATF7, IL32, AHNAK, SMTN, F2RL3, MRPL17, NIBAN2, URM1, UXS1, MT-ND5, MRPL15, TTC28, SLC41A1, KMT2C, TOR4A, ADGRL4, WSCD1, HERC1, BHLHE40, FOSL2, MACROH2A1, GUCY1A2, LSM4, CCDC88A, GAS2L3, SHE, TMEM109, DCHS1, TMSB4X, TMEM184B, FHOD1, SELENOS, CEMIP2, SINHCAF, PLEKHG5, SDC3, LRRFIP1, CD81, MRPL52, WDR26, ERGIC1, KPNB1, AGO2, NARF, FXYD5, DBN1, ROCK1, PTPRB, ACTG1, DPYSL2, KIT, TRIM47, REEP3, HOMER3, FAM120A, LBH, STAB1, ANO6, RAPGEF1, FLNB, HLA-DRB1, LYPLA2, PCSK7, SYMPK, IPO9, PTTG1IP, TECPR1, YWHAG, PBRM1, MAVS, MAP1LC3B, CLTC, SEMA6B, ATP2B4, FAM124B, FGFR1, DYNC1LI1, INPP1, RB1, NECAP2, AP3D1, AGFG1, WFS1, ETV4, ZC3HAV1, BAZ1B, HOXB8, CDC42BPA, SAT1, SRGAP2, UBE3C, HEBP2, PIK3CG, CBX2, RNF213, CORO1C, ST8SIA4, JPT1, IER2, SPAG9, PCDH1, PLOD1, FES, ACSS1, TAOK1, BCL6B, EFNA1, F11R, CDS2, CITED4, PCDH17, SPTAN1, GLRX, S1PR1, NCBP3, SLC75A1, SPRING1, CSNK1E, SLC27A3, TBC1D9, HOXB3, PLEKHG1, LMNA, UBA6, TPM3, PTPN12, PRND, TNFAIP2, TMED2, KIF2A, PLS3, SLC20A1, JAG2, GRAMD1A, MRPL9, DEGS1, LIN28B, NOP10, NEDD1, WWTR1, EIF4G3, CEBPB, KLHL4, SH3PXD2A, SH3BP2, PTK2, LYL1, PLK3, IL3RA, SVIP, MYSM1, NDEL1, TCEAL7, RAMP2, ARID1A, TNK2, PIK3C2B, NRP2, USP12, TIMP3, KALRN, CA2, KBTBD2, VIM, RAPH1, ZMAT3, ETF1, CSNK1G3, TUBB, OGA, TUBA1C, ZDHHC20, REST, CKLF, CAPRIN1, ITPRID2, CAVIN2, AKAP13, ETV5, NCKAP5L, RAB8B, CTHRC1, STIM2, CD47, PPP3CA, VSIR, LPCAT2, ARHGEF28, CRYBG3, TCFL5, WDR36, DPP9, PPP1R16B, CD55, INPP5D, ZDHHC5, PPP4R3A, FAM168B, IFITM2, MSN, BZW1, VAPA, SRI, PPP4C, TGFBR2, TGFB1, CMTM7, SULF2, EPAS1, DGKE, ITGA1, EFTUD2, CLDND1, GCC2, IGDCC3, TRIAP1, GNAQ, GTPBP4, KPNA4, DAB2, DYNC1LI2, PPP1R18, KIF5B, ICAM1, TNFRSF4, SRP72, TMEM87A, MAP2K6, LMO2, ISG20, RAB10, GAN, NICOL1, ARPC5, RASSF1, CDC42EP3, FGD5, TTC9, MGAT2, RNASE1, MYH9, CYTH1, VWF, FADD, EXOC3L1, ENO1, TCIM, RARS1, YWHAZ, ELK4, MADCAM1, ERG, UBE2L3, IGFBP2, NOTCH1, ITPRIPL2, PCGF3, EP300, FBXL7, SNX3, PLVAP, ADGRL2, SEC63, CYRIB, DUSP22, NPAS2, KATNBL1, AMDHD2, SPTBN1, SLFN5, PDCD10, EPB41L2, CYYR1, DPYSL3, BMPR2, IRAK1, RAI14, EGFL7, DDX18, FAM174B, DAZAP1, IRF2BP2, MAPK1, FNBP1L, PRR14L, GJA5, TSPAN18, AKT1, XRCC5, SH3TC1, GAPDH, RIN3, DIP2B, RASA3, NBEAL2, DUSP4, CCNJ, C1orf115, ENC1, PITPNM2, GATA2, PFDN2, RTRAF, ICAM2, CREG1, DEPP1, ARHGDIA, TIPE1, STING1, HOXB9, MAP3K11, UBE2B, TP53I11, SMG7, TUBB6, PHACTR1, ARHGDIB, TXN, AP1S2, ZNF436, RASA1, ASAP2, CSGALNACT1, SLC1A5, KCNQ3, IL6ST, GJA1, MTMR12, MICALL1, YES1, SLC4A7, ZFP36L2, CEP170, KIF1B, DENND2B, ANKLE2, ASAP1, CD109, CSTB, TCF3, SMC4, GNA12, TMEM11, ITPKB, LAMA4, GJA4, HYOU1, ARHGEF1, IGF2BP1, TNPO1, GDI2, CMTM3, RAB35, APP, NOL4L, TPRKB, PCYT1A, ACOT9, YBX1, SDF2L1, HPGD, STXBP1, PFN1, DAD1, ZNF521, TMEM44, RBMS2, IVNS1ABP, USP22, ABTB2, SH3GLB1, CASP3, H1-0, PROCR, GARRE1, TAL1, LPGAT1, HMOX2, SMC6, EFCAB14, FMNL3, WDR1, CCDC88C, NUFIP2, CDC42SE1, MYH10, SH3BP5, PPP1R13B, SELENON, TDG, TYMS, PTCHD1, GNB1, BAX, HOXB7, SNCG, RAB11FIP5, ACTN4, MGAT1, HDAC7, HMGB3, ARF6, PGF, TMEM181, HECA, ROCK2, GNAI1, GFOD1, CEP68, TFPI, SELENOW, SURF4, MTDH, MMP2, RESF1, TNFRSF1A, MYCBP2, CSNK1D, GGNBP2, HCLS1, ANXA5, HCFC1, JAK1, PTPRM, SLC9A1, WDR27, ARHGAP21, CEBPG, DUSP6, AKT3, NOVA2, NSUN2, INTS1, TFPT, HERC2, XIAP, LXN, SHC2, DDB1, KPNA3, APOLD1, BMP2K, THSD1, CLIC1, DENND6A, CD93, CDR2L, ROBO4, VASH1, KLF3, BAZ1A, SLC29A1, CDC42BPB, UBE2K, APBB2, SLC1A4, RGL1, RALGAPA2, UBALD2, TMEM127, PTPN14, TMC6, ADGRF5, CAV1, TNFAIP1, LRP10, MYDGF, ELOVL5, CAVIN3, FRMD8, AAK1, PSMD12, PITPNC1, MTSS1, UBE2J1, YOD1, SNN, PLXNA2, SLC66A2, MAPK1IP1L, GRK2, RGCC, KIF13B, DPH3, SLIRP, MAP4K2, GIT2, MYO6, COL15A1, CAVIN1, SACS, PLD1, TTF1, SANBR, CLSTN3, MAST4, VGLL4, LATS1, ZBTB1, BAALC, LPP, MIF, EXOC3L2, JOSD1, CCDC82, STARD3NL, ADCY4, RND3, TXNDC17, TTL, PPM1F, SEMA4C, CLIP1, PHF20, PRRC2B, ZNF292, EFNB2, CRMP1, AKIP1, SNUPN, RPS27L, CELF1, FOXK1, STK10, CAMSAP2, PTPN4, QPCT, PRELID1, NXT1, GPRIN3, FLOT2, LIMK2, ISG15, PTPRK, ITSN2, ERICH1, DGKD, SON, DGKH, PPP2R1B, TPP2, BTBD3, OAF, CYFIP1, TLE5, RFLNB, RPP25, MMRN2, MCAM, APAF1, PHF14, MID1, CAPZA1, PIP4K2B, HECTD1, FOXO1, SHC1, CPSF2, VOPP1, BIRC6, ABRACL, FAM241A, SSH1, MMD, ERBIN, ARHGEF10, BOD1L1, LIMS1, PEAK1, VAMP3, EI24, RASSF2, ABCA1, KANK3, NUDT14, PCDH12, BCAR1, PTP4A1, TMEM65, PRR5L, YBX3, NDST1, CNN2, GLCE, ATP2A2, SHKBP1, CREM, RASIP1, ATXN1L, SOX17, NOS3, SH2D3C, HIP1, VAV3, STRN4, RNF10, ARHGAP23, NR5A2, GLTP, RABL6, BCAP31, CHRM3, MPZL1, MCL1, ARHGAP29, MYO9B, SPRY4, RFK, GNG2, FAM107B, RAP1B, CYRIA, EPOR, IGF2R, GRN, RGS3, RGS16, SNRK, ANKRD9, FOXJ3, SERPINH1, TRIOBP, WDFY1, RAP2A, NIN, COMT, ALPK3, ESM1, FBXW7, SEC23A, MRPL47, RIOK3, RELT, UPP1, ATP1B3, ZFHX3, TEK, PLEKHA8, DNAJC5, MAPRE1, SNX9, ATXN3, COL4A1, EOGT, ACTR2, ARPC1B, MYL6, ARPP19, OPTN, MEF2C, PLCG2, PXDC1, SLC27A4, UGGT1, CASKIN2, DLL4, NUDT4, PSME4, RAB1B, CCNYL1, FAM219A, ITGB1, PLXND1, COPB1, GIMAP1, PIK3R6, SLC25A24, S100A16, NREP, MTMR9, BCL2, N4BP3, SEC14L1, PPP1R14B, RALB, PTBP3, PHLDA3, CTPS1, AIDA, PEDS1, ATP13A2, PIP5K1C, SH3BGRL3, MRPS10, APC, TSPAN13, HECW2, MGST2, FAR1, SPTLC2, ZZEF1, ENG, USP15, TMBIM6, TRAF4, EIF4G2, BID, AHR, VEGFC, ABLIM1, NUP58, PMEPA1, NUDT3, STAT3, CD200, CHD7, UBE2V1, RNPEP, EXTL3, B2M, SHROOM4, RYBP, COLGALT1, PTP4A3, FBLIM1, RPN1, LASP1, CAP1, MYO1B, HHEX, CLIC4, B4GALT5, STX12, DCTN5, SASH1, TUBA1A, MT-ATP8, FEZ1, UACA, PRKX, HLA-B, BLTP1, STK4, SLC39A14, PRCP, ANXA2, GNA11, POLR1F, TMEM242, SERPINB6, PIK3CA, QKI, MAP4K3, TLE3, CDC42EP2, COL6A2, TSPAN15, LMBR1, RAC1, DNAJC13, PPP2CB, ATP5F1E, SOCS3, TAMALIN, HBEGF, PLCL1, MGA, KRAS, RCE1, EIF2S1, ST7, ATRX, RBP1, ZDHHC9, MYADM, MYCT1, CFL1, ARVCF, MSL3, CREG2, TPM4, PDE4B, YWHAB, AP2B1, ZFYVE16, HK1, PIEZO2, CTSB, CDYL2, FLT1, GATAD2A, IPO11, SLC25A13, ST3GAL2, GALNT18, TBC1D10B, CHST1, RASAL2, MACF1, DDX21, PUM2, TTC13, RIPOR1, TAGLN2, SLC38A2, ADD3, FLNA, GDF15, CTNNBIP1, DUSP5, ARHGAP27, LGALS1, SUGT1, ERC1, MLXIP, EMC8, AFAP1L1, SHOC2, FABP5, PALMD, PDE8A, MTMR2, TSC22D2, BAZ2B, MAML3, FLT4, AP2A2, RALA, HOXB5, SLC39A1, SCHIP1, BAHCC1, RIF1, PRAG1, SPRED1, RNPEPL1, STX6, RASGRP3, RALGAPB, SFXN3, RPS19BP1, EMP1, RGS12, PLSCR1, ATP11A, CCT5, YEATS2, TBCD, TBC1D16, DYSF, EIF2B2, CCNJL, TMEM123, EDNRB, ABCD4, GSK3B, YRDC, NFATC2IP, LDLRAP1, SETX, ZNF532, FKBP1A, DDI2, JAM3, HYAL2, NISCH, BTNL9, ABCE1, SH2B3, KDR, TGOLN2, ATL3, ARL8B, CREB5, CRIM1, STRN, TMEM204, PCSK6, PITPNA, CDV3, G3BP1, PDGFB, TMSB10, ITGB1BP1, OSBPL10, SOX11, ZBTB38, GNB2, VAMP5, RECQL, VAT1, LRRC32, EIF5B, TMEM233, DLC1, ABHD17A, ROBO1, NSD1, DOK4, HOPX, LOXL2, FRMD4B, CDKN1A, KCNE3, TMA7, B3GNT2, STARD13, CPNE5, TCF4, CDH13, PGAP6, RHOJ, DAB2IP, NIPBL, ESYT1, SPRY1, TRIO, DCAF7, DIAPH2, UCK2, ARHGAP31, ASXL1, GPATCH2L, HDAC2, BCL2L11, KCNJ2, BBC3, TNFRSF25, CAPN2, SLFN12, CXCR4, APLP2, ACTB, LRCH1, CORO7, CHD1, CDC37, MAP2K1, NHSL2, ITGA9, TANC2, NETO2, PAFAH1B2, ZNF706, ZNF518B, LEF1, NABP1, SIPA1L2, PIK3R1, PHF20L1, ADD1, COL12A1, BCAP29, PRXL2A, JUP, HSPA12B, CNOT8, PLK2, UBE2E1, RAB6A, MAP7D1, ARPC5L, PKN2, RHOG, APLN, GNG11, GNG5, ARL2BP, ENTPD4, GPR4, HLA-A, RNF38, PGK1, SPNS2, SRD5A3, ANXA3, SEL1L3, MAGI1, DNM2, VPS37B, RPS26, GTF3C6, ATP8B1, SIPA1, LAMP1, SIRT6, SOX7, EIF4EBP1, WIPF1, PDE4D, DIP2A, TTYH3, SNAP23, C2CD4B, KIF1C, STC1, PREX1, ODF2L, TACC1, TSPAN14, GABPB1, SPRED2, FZD6, PXDN, MIDN, SLC2A6, SCN9A, ATG4A, FRMD4A, C20orf204, STC2, NRARP, BCAT1, PACSIN2, GBA2, IQGAP1, TMOD2, SLC43A3, SEM1, CLDN5, ACVRL1, LBR, KRTCAP2, RPP30, FURIN, RANBP2, PDZD2, KDM5A, SLC16A3, SH3PXD2B, MPRIP, NEK6, ZBTB46, KCNQ1, SP6, PPFIBP1, SESTD1, PDS5A, KLF6, NOX4, AGPAT1, EIF4G1, PTBP1, NTAN1, PLEC, NAV1, LMBR1L, DENND11, MARCKSL1, DDX5, H1-10, BAG6, ATF4, PDCD6IP, CLEC14A, SWAP70, FRYL, CTTNBP2NL, KHNYN, EIF1, AMOTL1, INKA1, ECM1, MARCKS, YWHAH, LAMB1, IDH1, EPHA2, DISC1, AFF4, ETS1, PDCL, RHOB, GIMAP4, KLF2, CCND1, MECOM, PDCL3, GRK5, SCN3B, NRP1, CALCRL, KIFBP, GPAT4, EPB41L4A, KLF13, TGIF1, USHBP1, SLC45A4, BRAF, CFLAR, CDH5, SYNCRIP, GRB10, SEC16A, TLN1, ATXN7L3, TRIB3, KITLG, DPEP1, RCC2, TRIP12, ITGA2, FGD4, MT-ND2, WDR82, NRIP1, MDM2, PARVB, TRIP11, SEC61G, AUP1, ITPRIP, OTUD4, RAP1A, BNIP2, RRBP1, SKI, MCF2L, TSN, OAZ2, LYPLA1, SLC30A1, LIMD1, PHF10, GIMAP8, KTN1, GABRE, TSPAN5, HUWE1, CTTN, FHL3, EIF3J, KDELR2, KCNN3, RNF145, PLAU, TNKS2, TIMP2, GLRX3, DDB2, STEAP1B, KLHL24, LAMC1, CNN3, C5orf24, MAFG, TMEM88, SH3BP4, FBXW2, EIF2S2, F2R, FZD4, DIAPH1, TSPAN9, CNPY3, RHOA, FAR2, CCT6A, RNF149, GASK1B, GAB2, ARF5, HOXB6, GRINA, SMARCA2, HYCC1, ARPC4, DNAJC10, PTPRG, LUZP1, RAB7A, CBLN1, DNAJC9, S100A11, NDRG1, CRIP2, SPARC, FHIP2A, CCNY, DNAJB11, MT-ND4L, ABL2, IGFBP4, AGPAT5, IFRD1, PNPLA6, ARHGEF2, MAP4, PCTP, MAP4K5, MECP2, KIAA1671, EDN1, ARPC2, SLC25A37, BAG5, CDC42EP1, ECE1, ABI3, QSER1, LMCD1, ADAM10, DIPK2B, CERK, IFNAR1, UPF2, CTNND1, FAM89A, WASF2, PLCB1, RAPGEF5, SERINC3, HRAS, PAK2, ZMIZ1, DOCK4, SLK, ATP6V0A1, ZNRF1, PHLDB1, TRAF3IP2, MAPRE2, NHSL1, KMT5A, DAPK3, CENPW, RGS19, TMC7, EIF4EBP2, ABCG1, EHD4, UBE2N, SLC12A2, MBNL2, EPHB4, CAV2, COTL1, RGL2, FDPS, GRB2, GUK1, C6orf62, CCDC85B, ETV6, SEC61A1, MOB3A, ARPC3, ARPC1A, MEF2A, STK17A, MAP1S, BACE2, UBE2Z, PPP4R1, RC3H2, AGAP1, ARAP3, KXD1, FAM171A1, MYL12B, PRKAR2A, SCARF1, RASSF3, KCTD10, RCSD1, DARS1, GIMAP6, DEF8, KAT6A, GPRC5B, TP53I3, ACTR1A, TLNRD1, PLCG1, CALM1, NOTCH4, PRKD2, HMBOX1, CHST12, HEG1, FSCN1, DCK, ADAM19, TBX1, SH3GL1, ADM, ANGPT2, ARL8A, ZNF638, POMP, HOOK3, USP7, PNP, SMIM12, ZYX, KCNC4, NUMB, SMAD1, CCND2, MTMR6, ADA, A2M, TMEM178A, PREX2, DHRS7, RPL38, BOK, CHST7, FLI1, NUP50, CARHSP1, PLOD3, WWC3, XPNPEP1, GRPEL2, TXLNA, KIF26A, DCBLD1, GMFG, GRAP, HMOX1, DGKZ, COLEC12, ARCN1, SEC62, DENND3, PHC2, ARHGAP18, PARP14, SVIL, ANTXR2, FBXO28, DLGAP4, NFIB, FERMT2, PECAM1, HAPLN1, GFOD2, RAP2B, CSK, PRDM1, MMP15, KDM6B, GRPEL1, CPNE2, MAPKAPK2, SYNJ2, MANF, KLHL6, ATP5MK, SCAMP5, OSTF1, TMED9, PKIG, ABI1, CCDC167, MTRF1L, TMEM219, SCRN1, DNAJB6, PRRG3, ZDHHC3, YTHDF2, GDPD5, PALD1, EIF3A, COMMD2, C11orf96, PXN, PPP1R12C, POFUT4, RTN4, SNRPB, SLC26A2, GIT1, RNF19A, ZFAND5, NLK, MEX3B, RALBP1, PPP2R2A, TIE1, CLEC1A, PHACTR2, MLKL, FCHO2, HLA-C, ZEB1, MYO10, ANKRD50, AQP1, CCDC50, ST3GAL1, ITGA5, GAK, RHOC, RRAGA, RAPGEF2, QSOX1, PLEKHO1, CASP7, PPP1R9B, CACUL1, CDK2AP1, GNAI2, LIPA, TNIP1, MCMBP, MBNL1, CAPZB, PDGFA, ENTPD1, ECSCR, PEAR1, ADIPOR1, PMAIP1, NR3C1, ELMO1, WDR11, PGS1, RPS6KA2, HARS1, ITPR3, SLC38A1, ACTN1
